Paper: PMC6756894
Source: Rummagene, which extracts columns of genes from supplementary tables. Genes are given as human symbols even where the study used another organism, and not in the table's order.

Column: aging-11-102205-s002.xlsx-工作表1-Unnamed_3
Caption: response, and immune response to tumor cells extracted from Molecular Signatures Database v.6.2 (http://software.broadinstitute.org/gsea/index.jsp; **Supplementary Dataset 3**)
Genes (5): FADD FZD5 HRG PSMA4 RAB27A

Column: aging-11-102205-s002.xlsx-工作表1-Unnamed_4
Caption: response, and immune response to tumor cells extracted from Molecular Signatures Database v.6.2 (http://software.broadinstitute.org/gsea/index.jsp; **Supplementary Dataset 3**)
Genes (5): CLEC4E COLEC12 HSPD1 IL12A PRF1

Column: aging-11-102205-s002.xlsx-工作表1-Unnamed_5
Caption: response, and immune response to tumor cells extracted from Molecular Signatures Database v.6.2 (http://software.broadinstitute.org/gsea/index.jsp; **Supplementary Dataset 3**)
Genes (5): CD226 IFNE IL1B P2RX7 TBK1

Column: aging-11-102205-s002.xlsx-工作表1-Unnamed_7
Caption: response, and immune response to tumor cells extracted from Molecular Signatures Database v.6.2 (http://software.broadinstitute.org/gsea/index.jsp; **Supplementary Dataset 3**)
Genes (5): GATA3 IL12RB1 NECTIN2 PYDC1 TNFSF4

Column: aging-11-102205-s002.xlsx-工作表1-Unnamed_10
Caption: response, and immune response to tumor cells extracted from Molecular Signatures Database v.6.2 (http://software.broadinstitute.org/gsea/index.jsp; **Supplementary Dataset 3**)
Genes (5): LCP1 MICA PVR WIPF3 ZBTB1

Column: aging-11-102205-s002.xlsx-工作表1-Unnamed_11
Caption: response, and immune response to tumor cells extracted from Molecular Signatures Database v.6.2 (http://software.broadinstitute.org/gsea/index.jsp; **Supplementary Dataset 3**)
Genes (5): HLA-A PSMA7 PVR RPS6 ZP3

Column: aging-11-102205-s002.xlsx-工作表1-Unnamed_12
Caption: response, and immune response to tumor cells extracted from Molecular Signatures Database v.6.2 (http://software.broadinstitute.org/gsea/index.jsp; **Supplementary Dataset 3**)
Genes (5): C8B CEACAM1 CLEC4D HLA-E P2RX7

Column: aging-11-102205-s002.xlsx-工作表1-Unnamed_13
Caption: response, and immune response to tumor cells extracted from Molecular Signatures Database v.6.2 (http://software.broadinstitute.org/gsea/index.jsp; **Supplementary Dataset 3**)
Genes (5): B2M CTSB FADD HSPD1 IFNA13

Column: aging-11-102205-s002.xlsx-工作表1-Unnamed_14
Caption: response, and immune response to tumor cells extracted from Molecular Signatures Database v.6.2 (http://software.broadinstitute.org/gsea/index.jsp; **Supplementary Dataset 3**)
Genes (5): CD209 GATA3 HLA-B IFNB1 IL12B

Column: aging-11-102205-s002.xlsx-工作表1-Unnamed_15
Caption: response, and immune response to tumor cells extracted from Molecular Signatures Database v.6.2 (http://software.broadinstitute.org/gsea/index.jsp; **Supplementary Dataset 3**)
Genes (5): CYLD IL12A MALT1 NCR3 SLAMF6

Column: aging-11-102205-s003.xlsx-up-DEGs_754_in_TCGA-Dataset_S1
Caption: upregulated (up-DEGs) in the high-exp group (log2 fold change > 2, P < 0.05; **Supplementary Dataset 1**)
Genes (727): ABCA13 ABCB5 ABCC3 ACOD1 ACOT12 ACTG2 ADAM12 ADAM33 ADAMTS3 ADGB ADGRD2 ADGRE3 ADH4 ADM AEBP1 AFP AGR3 AGTR1 AGXT AKAP14 AKR1D1 ALDH1A3 ALDH3A1 ALPK2 ANKRD60 ANKRD66 ANKUB1 ANXA1 ANXA2 AOX1 APCDD1L APELA APOBEC4 APOL4 AQP5 AQP9 AREG ARL14EPL ARL9 ARSJ ASPN ATP5MGL ATP6V1G3 AVIL BANF2 BARHL2 BARX1 BDKRB2 BECN2 BMP5 C1R C1RL C1S C20orf141 C21orf140 C3orf52 C4BPA C5orf46 C6orf141 C6orf15 C7orf33 C7orf57 CA3 CA6 CA9 CABP2 CALHM6 CAMP CAPN6 CAPSL CARD16 CASP4 CATSPERB CCDC182 CCDC33 CCDC8 CCKAR CCL11 CCL13 CCL18 CCL20 CCL23 CCL7 CCN4 CCR2 CCR4 CCR8 CD163 CD1B CD2 CD248 CD300E CD3D CD3E CD3G CD48 CD58 CD70 CD8B CDHR4 CELSR1 CER1 CFAP100 CFAP107 CFAP144 CFAP161 CFAP299 CFAP45 CFAP57 CFAP73 CFAP77 CFAP95 CFHR5 CGA CHI3L1 CHI3L2 CHODL CHRNA1 CHRNA9 CIBAR2 CIMIP2C CISH CLC CLCF1 CLEC12A CLEC18B CLEC18C CLEC5A CLIC1 CLRN1 CMKLR2 CNGA2 CNGA3 CNPY1 COL1A1 COL1A2 COL2A1 COL3A1 COL4A1 COL4A2 COL5A1 COL5A2 COL6A2 COL6A3 COL8A1 COMP COXFA4L3 CPA1 CPA4 CPA6 CPXCR1 CR1 CRABP1 CSF2 CSN1S1 CSN3 CSTA CTAGE4 CTAGE6 CTHRC1 CWH43 CXCL10 CXCL11 CXCL13 CXCL6 CXCL8 CXCL9 CXCR3 CXCR6 CYLC1 CYP27B1 CYP4F22 DAZ2 DAZ3 DBX1 DCAF8L1 DDIT4L DEFA3 DEFA4 DEPDC1 DES DIRAS3 DKK1 DLK1 DMBX1 DMP1 DMRT1 DMRTA2 DNAAF6 DNAH11 DNAH3 DNAI3 DPEP1 DPP4 DPPA4 DPT DPYD DRC1 DSG2 DYNLT4 DYNLT5 E2F7 EBF2 EBF3 EDDM3A EEF1AKMT3 EFEMP2 EIF3CL ELF5 EMP3 EN1 EN2 ENTHD1 EOMES EPYC EREG ERP27 ERVV-1 ESM1 ESPNL ETV7 EVC2 EXOC3L2 EYA4 F13A1 F2RL2 F8A2 F8A3 FABP5 FAM156B FAM20A FAM216B FAM81B FASLG FBP2 FBXO17 FBXO39 FCAMR FCGBP FCGR2B FEZF1 FGF19 FGF3 FGF7 FGFBP2 FLNC FMO1 FMOD FNDC1 FNDC11 FNDC7 FOXA1 FOXA2 FOXB1 FOXJ1 FPR2 FSTL1 G0S2 GABRR1 GAL GALNT3 GALNT5 GATA3 GBP1 GBP5 GCGR GDF15 GDF3 GJB2 GLI1 GOLT1A GPR141 GPR174 GPR31 GPR65 GPR82 GPRC5A GPX8 GREP1 GSX2 GUCA2A GZMA GZMK H1-3 H1-5 H1-8 H2AB3 H2AC12 H2AC14 H2AC16 H2AC18 H2AC19 H2AC4 H2BC12L H2BC14 H2BC3 H2BC9 H3C11 H3C12 H3C14 H3C15 H3C2 H3C3 H3C7 H3C8 H4C13 H4C15 H4C2 H4C4 H4C6 H4C7 HAMP HAND2 HBA1 HCAR2 HCAR3 HCRT HDC HES2 HGD HLA-DQA1 HLA-DQA2 HLA-DRA HMGA2 HMX3 HNRNPCL1 HNRNPCL3 HNRNPCL4 HOATZ HOXA1 HOXA10 HOXA11 HOXA2 HOXA3 HOXA4 HOXA5 HOXA6 HOXA7 HOXA9 HOXB1 HOXB13 HOXB2 HOXB3 HOXB4 HOXB5 HOXB6 HOXB7 HOXB8 HOXB9 HOXC10 HOXC11 HOXC12 HOXC13 HOXC5 HOXC6 HOXC8 HOXC9 HOXD10 HOXD11 HOXD12 HOXD13 HOXD9 HP HS3ST3B1 HTRA3 HTRA4 IBSP ICOS IDO1 IFI30 IFNB1 IFNG IGF2BP1 IGF2BP2 IGF2BP3 IGFBP2 IGFBP3 IL13RA2 IL1R2 IL2 IL21 IL22RA2 IL26 IL2RA IL2RB IL31RA IL36B IL4I1 IL5RA IL6 ISL2 ITGB3 ITGBL1 ITIH1 ITK ITLN2 JHY KCNJ15 KDELR3 KERA KIAA0040 KISS1 KISS1R KLF14 KPNA7 KRT32 KRT75 KRT80 KRTAP13-4 KRTAP2-3 LBX1 LDLRAD2 LGALS3 LGALS9B LGALS9C LGR6 LHX8 LIF LILRA5 LIMS3 LIN28B LIPN LOC102723475 LOX LOXL1 LOXL4 LRRC15 LRRIQ1 LSP1 LTF LUM LYZ LYZL2 MAB21L2 MACC1 MAGEB1 MAGEC2 MAGED4 MAGED4B MAP1LC3C MAP3K19 MAP3K7CL MARCO MCEMP1 MCOLN3 MCUB MEDAG MEIKIN MEOX1 MEOX2 MET METTL1 MFAP2 MFAP5 MIA MMP1 MMP11 MMP12 MMP13 MMP14 MMP19 MMP7 MMP8 MMP9 MOXD1 MS4A6E MSR1 MUC3A MXRA5 MYBPH MYO1G MYO3A NAMPT NHLH1 NKX2-1 NKX2-5 NKX3-2 NNMT NOS2 NOX4 NPIPA8 NPNT NPPB NRK NSUN7 NTF4 NTRK1 NTS NUP62CL OASL OBP2A OCIAD2 OCSTAMP ODAM OLIG3 OR2A5 OR2J2 OR4C6 OR4F16 OR51B6 OR51E1 OR9K2 ORM1 OSR2 OTOR OTOS OTP OTX1 P2RY10 PAEP PAGE5 PAX2 PAX3 PCOLCE PDCD1LG2 PDLIM1 PDLIM4 PDPN PGK2 PHLDA2 PHOX2B PI3 PINLYP PITX1 PITX2 PKIB PLA2G2A PLA2G5 PLAC8 PLAU PLAUR PLEK2 PLEKHN1 PLEKHS1 PLP2 PLSCR2 PNLIPRP3 PODNL1 POSTN POTEE POTEF POTEG POTEI POTEJ POU2F3 PPDPFL PPIAL4D PPIAL4E PPIAL4F PRAC1 PRAC2 PRAME PRAMEF12 PRAMEF2 PRDM13 PRF1 PRG4 PRR33 PRRX2 PSORS1C2 PTPN22 PTPN7 PTX3 RAB34 RAB42 RARRES1 RARRES2 RASEF RASSF9 RBP1 RDH10 REG1A REG1B RETN RFPL4A RFPL4AL1 RGS13 RGS22 RHAG RHBG RHOD RHOXF2 RHOXF2B RIPPLY3 RNASE2 ROPN1L RPS4Y2 RSPH4A RTL3 RTP3 S100A11 S100A4 S100A8 S100A9 SAA1 SAA2 SAA2-SAA4 SAA4 SBK2 SCGB2A1 SCN4A SCNN1B SCNN1G SDC1 SEC61G SECTM1 SERPINA1 SERPINA3 SERPINA5 SERPINB2 SERPINB7 SERPINE1 SERPING1 SERPINH1 SFRP4 SH2D2A SH2D4A SHOX2 SIM1 SIRPG SIT1 SIX6 SLAMF1 SLAMF9 SLC15A1 SLC17A1 SLC47A2 SLC7A3 SLN SNTN SOCS1 SOCS2 SOCS3 SOD2 SP8 SPAG17 SPAG4 SPOCD1 SPON2 SPP1 SPP2 SRPX2 SRY SSX1 SSX3 SSX4B STAC STAP1 STC1 STEAP1 STEAP3 STMND1 STOML3 SULT1E1 TAAR1 TAFA3 TAGLN2 TBX1 TBX20 TCF23 TDO2 TEKT1 TEX26 TFAP2B TFPI2 TGFBI TGM5 TGM7 THBS1 TIMP1 TMEM114 TMEM190 TMEM207 TMEM212 TMEM270 TMEM61 TMEM71 TMPRSS7 TMT1B TNFAIP6 TNFRSF11B TNFRSF12A TNFSF11 TNFSF14 TNMD TNNI1 TP63 TRAT1 TREM1 TREML2 TRPM8 TSTD1 TUBA1C TUBA4B TULP1 TWIST1 TXLNB TYMP UBASH3A UCN2 UGT2B15 UGT2B7 ULBP1 ULBP3 UNCX USP29 VASN VAV3 VDR VEGFA VGLL2 VNN2 VSTM1 WDR38 WDR72 WNT16 WT1 XAGE1A XAGE1B XCL1 XCL2 XG ZAR1 ZMYND10 ZNF280A ZNF474 ZP4

Column: aging-11-102205-s003.xlsx-up-DEGs_254_in_CGGA-Supplementary_Dataset_1
Caption: upregulated (up-DEGs) in the high-exp group (log2 fold change > 2, P < 0.05; **Supplementary Dataset 1**)
Genes (253): ACTG2 ADAM12 ADAMTS2 AGR3 ALDH1A3 ANKRD66 ANPEP ANXA2 APCDD1L AQP9 AREG ARL14EPL ATP4B BCAT1 BCL2A1 BMP5 BPIFB4 C4A C5orf46 C6 C6orf141 C6orf15 C7orf57 CA3 CAPN6 CAPSL CCL13 CCL18 CCL20 CCL7 CD163 CD248 CD300E CDHR4 CFAP100 CFAP107 CFAP141 CFAP144 CFAP161 CFAP45 CFAP73 CHI3L1 CHRDL2 CHRNA9 CIBAR2 CLCF1 CLDN14 CLEC5A CNPY1 COL13A1 COL1A1 COL1A2 COL3A1 COL4A1 COL4A2 COL5A1 COL5A2 COL6A2 COL6A3 COL8A1 COMP COXFA4L3 CXCL1 CXCL13 CXCL5 CXCL6 CXCL8 DDIT4L DES DKK1 DLK1 DLX5 DMRTA2 DNAAF6 DPP4 DPPA4 DRC1 DYNLT5 EBF2 EGFL6 ELF3 EMP3 EN1 EN2 EPHX3 EREG ESM1 EYA4 F13A1 FABP5 FAM216B FCGBP FCGR2B FCGR3A FCN3 FDCSP FMOD FN1 FPR2 G0S2 GATA3 GATA4 GDF15 GJB2 GPX8 HAMP HCAR2 HCAR3 HK3 HMGA2 HMOX1 HOATZ HOXA1 HOXA2 HOXA3 HOXA4 HOXA5 HOXA6 HOXA7 HOXA9 HOXB13 HOXB3 HOXB4 HOXB7 HOXC10 HOXC11 HOXC13 HOXC8 HOXC9 HOXD10 HOXD11 HOXD13 HP HPD HS3ST3B1 HSPA6 HTRA3 IBSP IFI30 IGF2BP2 IGFBP2 IGFBP3 IL1RN IL2RA IL7R KCNJ15 KCTD14 KDELR3 KRT16 KRT18 KRT75 LBP LCN2 LGR6 LILRB3 LOX LOXL2 LRRC71 LTF LUM MAK MAP3K19 MARCO MCEMP1 MEDAG MEOX2 MLN MMP1 MMP11 MMP12 MMP13 MMP14 MMP19 MMP7 MMP8 MMP9 MYBPH MYL11 MYL4 MYO1G MYOG NAMPT NKX2-5 NNMT NOS2 NTS NUP62CL OR51E1 ORM1 OSR2 PCOLCE PDLIM4 PHLDA2 PI3 PITX2 PLA2G2A PLA2G5 PLAUR POSTN POU2F3 PPBP PRF1 PRRX2 PTPN22 PTX3 RARRES1 RARRES2 RASEF REG1A ROPN1L S100A4 S100A8 S100A9 S100P SAA1 SAA2 SAA2-SAA4 SAA4 SCGB3A2 SCNN1B SEC61G SERPINE1 SHOX2 SLAMF9 SLC11A1 SLPI SOCS3 SP8 SPOCD1 SPP1 SRPX2 STAC STC1 STEAP3 STOML3 SYNPO TAFA3 TDO2 THBD THBS1 TIMP1 TLE6 TMEM190 TMPRSS7 TMT1B TNFAIP6 TNFRSF12A TNMD TREM1 TUBA1C TWIST2 UTF1 VGLL2
